Paper: PMC3870970
Source: Rummagene, which extracts columns of genes from supplementary tables. Genes are given as human symbols even where the study used another organism, and not in the table's order.

Column: 1471-2164-14-743.pdf-5-Gene
Genes (9): TNFAIP6 OASL IFIT5 SPP1 MX1 STAT1 ACOD1 RSAD2 SOCS3

Column: 1471-2164-14-743.pdf-8-Gene
Genes (42): TRIM25 STING1 IFIH1 JUN TLR5 IL1R1 MRPS6 IL18R1 DUSP10 SIGIRR MALT1 HMGB1 SAMHD1 DMBT1 IRF7 MASP1 COLEC12 SRPK1 C4BPA CFI IRAK2 DUSP4 LY96 DUSP6 C1S C8B NFKB2 PELI1 MYD88 ERAP1 VNN1 CLU FADD IL33R C1R ITCH C3 NCF2 ADAR MARCO MAP3K14 TLR4

Column: 1471-2164-14-743.pdf-10-F11R
Genes (17): ITCH S100A9 CCL4 CCL19 TLR5 SCG2 NMI CHST2 GAL C3 CCL17 CCL20 BMP2 SERPINA1 HDAC9 VNN1 TNFAIP6
